Source: Rummagene, which extracts columns of genes from supplementary tables. Genes are given as human symbols even where the study used another organism, and not in the table's order.

Genes (2152): A4GALT, AARD, ABCA3, ABCA4, ABCB5, ABCC1, ABCC9, ABCG4, ABLIM2, ABR, ABTB3, ACAP1, ACKR3, ACOT7, ACOX2, ACOX3, ACOXL, ACSL3, ACSS2, ACTA1, ACTG2, ACVR1B, ACY3, ACYP2, ADA, ADA2, ADAM2, ADAMTS1, ADAMTS13, ADAMTS16, ADAMTS19, ADAMTSL1, ADAMTSL2, ADAMTSL5, ADAR, ADARB2, ADCK5, ADCY3, ADCY6, ADCY8, ADGRA1, ADGRA2, ADGRB2, ADGRD1, ADGRF4, ADGRG5, ADGRL3, ADGRV1, ADH1B, ADH1C, ADH7, ADIPOR1, ADPRHL1, ADRA2B, ADRA2C, ADRB1, ADSS2, AEN, AFP, AGAP1, AGAP3, AGBL4, AGO2, AGTR1, AHDC1, AHRR, AIM2, AIPL1, AJAP1, AK7, AK8, AKAP10, AKAP12, AKIRIN1, AKT3, ALB, ALCAM, ALDH3A1, ALG10B, ALG14, ALKBH5, ALOX12B, ALS2CL, ALX1, ALX4, AMPD2, AMZ1, ANAPC2, ANGEL1, ANGPT1, ANK1, ANKAR, ANKFN1, ANKRD11, ANKRD33B, ANKRD55, ANKRD65, ANKRD66, ANO1, ANO5, ANO9, ANXA3, ANXA4, ANXA6, AP1G1, AP2A2, AP5Z1, APBB1, APBB1IP, APC, APC2, APOB, APOBEC1, APOC1, ARC, ARF6, ARFGAP1, ARHGAP20, ARHGAP22, ARHGAP23, ARHGAP39, ARHGAP45, ARHGEF1, ARHGEF10, ARHGEF10L, ARHGEF4, ARID3B, ARK2C, ARK2N, ARL1, ARL10, ARL2BP, ARL6, ARL8B, ARMC9, ARMH4, ARPP21, ASAP2, ASAP3, ASB5, ASH2L, ASIC2, ASIC4, ASNS, ASPH, ASPNAT, ASTN1, ASXL1, ATAD3B, ATAD3C, ATCAY, ATF6B, ATG2B, ATG9B, ATP10A, ATP11A, ATP13A4, ATP1B3, ATP2B4, ATP4A, ATP4B, ATP5F1A, ATP5F1E, ATP5IF1, ATP6V0D2, ATP9A, ATRNL1, ATXN1, ATXN7L2, B3GALT4, B3GAT1, B3GNT4, B3GNT7, B3GNT9, BAHCC1, BAIAP2, BAMBI, BANK1, BANP, BARX2, BATF, BCAR1, BCAT2, BCL2A1, BCL2L11, BCL6, BCL7B, BCL9, BCR, BEND4, BEST3, BEST4, BFSP2, BICDL2, BICRAL, BLNK, BLVRA, BMAL1, BMF, BMP1, BMP3, BMP7, BMP8A, BNIP3, BOC, BOLL, BPIFC, BPNT1, BRD9, BRF2, BRINP2, BRINP3, BRSK2, BTAF1, BTBD19, BTBD8, BTC, BTNL2, BUB1, C10orf71, C10orf90, C11orf97, C12orf75, C12orf76, C1RL, C1orf146, C1orf185, C1orf198, C20orf203, C2orf72, C3, C3orf18, C3orf22, C6orf118, C6orf132, C6orf136, C9orf40, CA3, CA5A, CA8, CABP2, CACHD1, CACNA1D, CACNA1E, CACNA2D1, CACNA2D3, CACNB2, CACNG2, CACNG3, CACNG6, CACNG8, CADM3, CALCR, CALD1, CALN1, CAMK1G, CAMK2B, CAMTA1, CAPN13, CARD14, CARMIL2, CARTPT, CASKIN2, CASP4, CASP8, CASP9, CASR, CASS4, CAST, CAV2, CBFA2T3, CBX4, CBX5, CBX7, CBX8, CCDC107, CCDC127, CCDC138, CCDC149, CCDC17, CCDC3, CCDC42, CCDC57, CCDC62, CCDC68, CCDC70, CCDC80, CCDC88C, CCL11, CCN1, CCNI, CCNO, CCNP, CCT2, CD177, CD1B, CD1C, CD1E, CD200, CD247, CD300LG, CD33, CD34, CD38, CD5L, CD6, CD80, CDC42BPA, CDC42EP1, CDC42EP4, CDCA7L, CDCP1, CDH1, CDH20, CDH22, CDH3, CDHR5, CDK14, CDK15, CDKL2, CDKN1B, CDKN2D, CDS1, CELF2, CELF4, CELSR1, CEND1, CENPU, CENPV, CEP72, CEP78, CERS2, CES4A, CETN1, CETP, CFAP299, CFAP300, CFAP44, CFAP46, CFAP53, CFAP74, CFAP91, CFAP92, CFL2, CFLAR, CGNL1, CHAC1, CHAT, CHD8, CHIT1, CHRM1, CHRM3, CHRNB1, CHRNB2, CHRNB4, CHST6, CHST8, CHTF18, CILP2, CIMAP2, CIMIP1, CIMIP2C, CIT, CITED2, CLASP1, CLCN7, CLCNKB, CLDN22, CLEC4E, CLIC5, CLIC6, CLK4, CLMN, CLPSL1, CLPTM1L, CLPX, CLRN2, CLTCL1, CLU, CLUH, CMIP, CMTM6, CMTR2, CMYA5, CNDP1, CNPY1, CNTN1, CNTN2, CNTN3, COCH, COG2, COL11A2, COL12A1, COL13A1, COL18A1, COL1A1, COL22A1, COL27A1, COL4A2, COL5A1, COL6A5, COL7A1, COLEC11, COMMD9, COMP, COPS9, CORO1C, CORO2B, COX19, COX20, CPA6, CPE, CPN1, CPNE7, CPNE8, CPQ, CPXM2, CR1, CRABP2, CRACR2A, CREB5, CREBZF, CRK, CRYBA4, CRYBB2, CSF2RB, CSF3R, CSGALNACT1, CSMD1, CSNK1D, CSPG4, CSPG5, CSRNP1, CSRNP2, CSTPP1, CTAGE1, CTBP1, CTBP2, CTBS, CTNND2, CTPS1, CTR9, CTSZ, CTXND1, CWH43, CXCL1, CXCL3, CXCR2, CXXC5, CYB561, CYB561D1, CYBA, CYFIP1, CYP1A1, CYP26C1, CYP2B6, CYP2W1, CYP3A4, CYP46A1, CYP4F3, CYP7B1, CYS1, CYTH1, CYTL1, DAAM2, DACH1, DAXX, DCAF5, DCAKD, DCC, DCLK2, DCTN1, DCTN2, DCTN3, DDAH1, DDAH2, DDC, DDHD2, DDR1, DDX27, DDX60, DEFA4, DEFB104B, DEFB125, DENND2B, DGKD, DGKQ, DHDDS, DHRS9, DHX36, DIDO1, DIO3, DIP2C, DKK2, DLC1, DLG2, DLGAP2, DLGAP3, DLL3, DLL4, DLX4, DLX5, DMAP1, DMPK, DMRT1, DMRT3, DNAH10, DNAH11, DNAH2, DNAH5, DNAH6, DNAH9, DNAJB6, DNAJC17, DNAL1, DNALI1, DNHD1, DNMBP, DNMT3B, DNMT3L, DOCK2, DPCD, DPP6, DPRX, DPY19L1, DPYSL2, DRC1, DRD4, DROSHA, DSCAM, DSCAML1, DSG3, DTD1, DTHD1, DTX4, DTYMK, DUSP19, DUSP22, DUSP5, DYNAP, E2F7, EBF3, EBF4, ECHDC1, ECSCR, EEF1A2, EEIG1, EFHD1, EGR1, EIF2AK4, EIF3M, EIF4A2, EIF5, ELAPOR2, ELAVL1, ELF2, ELF5, ELMO1, ELMO2, ELMO3, ELMOD2, ELN, ELOVL5, ELP3, EMID1, EML6, EMX1, EN1, EN2, ENDOD1, ENG, ENPEP, ENTPD8, ENTREP2, EPB41, EPB41L3, EPHA10, EPHA2, EPHA3, EPHB6, EPO, EPS8, EPSTI1, ERCC1, EREG, ERGIC1, ERICH1, ERICH3, ERMN, ESM1, ESR1, ESRRB, ESRRG, ETS1, ETS2, ETV1, EVI5, EVX2, EXD3, EXOC3, EXTL3, F10, F2RL3, FAAP20, FAM107A, FAM107B, FAM111A, FAM111B, FAM135B, FAM13C, FAM149A, FAM168A, FAM174B, FAM180B, FAM193A, FAM20C, FAM221A, FAM241B, FAM53A, FANCA, FANCL, FAS, FAT1, FBLN5, FBRSL1, FBXL19, FBXL5, FBXL7, FBXO33, FBXO47, FCGR2B, FCRLB, FER, FER1L6, FERMT1, FERMT2, FES, FFAR1, FFAR4, FGD3, FGF14, FGF23, FGFBP3, FGGY, FGR, FHIP2A, FIGLA, FIGNL2, FIP1L1, FIS1, FKBPL, FLACC1, FLT4, FMOD, FNBP4, FNDC5, FNIP2, FOXD2, FOXG1, FOXJ3, FOXK1, FOXN4, FOXP1, FPR3, FREM2, FRK, FRMD4A, FRMD4B, FRMD5, FRMPD2, FSCN2, FSD1, FSHB, FSHR, FUCA1, FUT1, FUT9, FXYD3, FZD3, GABRA1, GABRA6, GABRB1, GABRG1, GABRR3, GAD1, GAK, GALE, GALM, GALNT12, GALNT13, GALNT9, GAP43, GAS2L1, GAS7, GATA4, GCC2, GCLC, GCNT2, GCSAML, GDAP1L1, GDF6, GET1, GFAP, GFI1, GFRA2, GFRA3, GGA2, GINS4, GIPR, GJA3, GJC1, GK2, GLB1L3, GLI2, GLI3, GLIS1, GLP1R, GLRX3, GLS2, GLT8D2, GLTP, GLYATL2, GMPR, GMPS, GNA14, GNAI3, GNAO1, GNAS, GNG11, GNG4, GNG7, GNMT, GNPNAT1, GOLGA3, GOLM2, GOLPH3L, GOLT1A, GPBAR1, GPC1, GPD2, GPHA2, GPI, GPM6A, GPR132, GPR149, GPR19, GPR39, GPR88, GPRC5C, GPRIN1, GPX3, GPX5, GPX6, GRAMD1B, GRAMD4, GRB2, GRHL1, GRID1, GRIK3, GRIN2A, GRIN3B, GRIP2, GRM3, GRM6, GRM8, GRPEL1, GSC2, GSDMD, GSE1, GSG1L, GSX1, GTF3C1, GTSF1L, GUCY1A2, GUCY1B1, GYPC, GYS1, GZMM, H1-1, H1-3, H2AC4, H2AC7, H2AJ, H2BC3, H3C11, H3C2, H4C1, H4C13, H4C4, H4C5, HAAO, HADH, HAO1, HAPLN1, HAS1, HAS3, HBB, HCAR1, HDAC4, HDAC9, HDIP1, HECTD2, HELT, HELZ2, HERC3, HERC5, HERC6, HES2, HES5, HEY1, HGF, HGFAC, HIC1, HIP1, HIVEP2, HLA-DQA2, HLA-DQB1, HLA-DQB2, HLA-DRA, HLA-DRB1, HLX, HM13, HMGB2, HMX2, HMX3, HNRNPAB, HNRNPD, HOOK1, HOXA2, HOXB7, HOXD10, HPCAL1, HPF1, HPSE2, HRH2, HS3ST3B1, HS6ST3, HSD17B12, HSD17B8, HSP90AB1, HSPA12A, HSPA1L, HSPA8, HSPB6, HSPG2, HTR1B, HTR3A, HTRA1, HYAL1, HYDIN, ICE1, IER3, IER5, IFNAR1, IFNLR1, IGDCC3, IGF1R, IGF2BP3, IGFBP1, IGFBP3, IGFBP5, IGFL4, IGSF9B, IKZF1, IKZF3, IL17B, IL17D, IL17REL, IL1B, IL23A, IMPDH1, INA, INAFM2, ING2, INO80, INPP4A, INPP4B, INPP5A, INSR, INTS1, IPO7, IQANK1, IQCE, IQCF2, IQCF3, IQSEC3, IRAK2, IRF1, IRX4, ISL1, ISM1, ISM2, ITGA4, ITGA8, ITGA9, ITGAE, ITGB7, ITIH5, ITPK1, ITPRIPL1, IVD, IZUMO1, JADE2, JAK3, JAKMIP1, JAKMIP2, JAKMIP3, JARID2, JCAD, JPH3, JPH4, KAT6A, KAZALD1, KAZN, KCNA5, KCNAB1, KCNB1, KCND3, KCNG1, KCNG4, KCNH2, KCNH6, KCNH8, KCNIP1, KCNJ12, KCNJ14, KCNJ16, KCNJ6, KCNJ8, KCNK10, KCNK9, KCNMA1, KCNMB4, KCNQ1, KCNQ2, KCNQ4, KCTD1, KCTD16, KDM4B, KDM5B, KHDC1, KIAA0513, KIAA1191, KIAA1217, KIAA1614, KIAA1671, KIF13B, KIF17, KIF19, KIF1A, KIF22, KIF25, KIF26A, KIF3A, KIF5A, KIFC1, KIRREL1, KL, KLF16, KLF7, KLHDC9, KLHL11, KLHL17, KLHL23, KLHL30, KLHL33, KLHL8, KLK10, KLK13, KLK4, KMT5B, KNDC1, KPNA2, KRABD3, KRCC1, KRT40, KRT6C, KRTAP11-1, KRTAP4-11, L3MBTL1, LAMA3, LAMC1, LANCL1, LARGE1, LCE1A, LCE1B, LCE6A, LDHB, LDHD, LDLRAD1, LDLRAD4, LELP1, LEMD1, LEMD2, LGI4, LGR6, LHX3, LHX9, LIF, LILRA4, LIMA1, LIMS2, LIN28A, LIN54, LIPG, LMBRD1, LMNB2, LMNTD1, LMO4, LMTK2, LMX1A, LOX, LOXHD1, LPCAT1, LPIN1, LRCH3, LRFN1, LRFN2, LRMDA, LRP1B, LRP2, LRP4, LRRC14B, LRRC20, LRRC3, LRRC34, LRRC4B, LRRC4C, LRRC55, LRRC71, LRRC75A, LRRC8E, LRRFIP1, LRRN4CL, LSMEM1, LSP1, LTB, LTBP1, LTBP2, LTK, LTO1, LUC7L3, LVRN, LY6G5C, LY86, LYN, LYNX1, LYPD1, LYPD5, LZTS1, LZTS3, MAD1L1, MAFA, MAFK, MAGI1, MAL, MAMSTR, MANSC1, MAP1B, MAP1LC3B2, MAP2K6, MAP3K1, MAP3K10, MAP3K20, MAP4K4, MAPK11, MAPK3, MAPK4, MAPK8IP3, MAPT, MARCO, MARK1, MAST2, MAST4, MAT1A, MAX, MBD3L1, MBOAT2, MBP, MC3R, MCF2L, MCIDAS, MECOM, MED10, MEF2D, MEGF10, MEGF6, MEIOC, MEIS2, MELTF, MET, METTL24, METTL9, MEX3B, MFAP2, MFGE8, MFN1, MGA, MGAT1, MGMT, MGST2, MICALL2, MICB, MIDEAS, MIER3, MINAR1, MINPP1, MITF, MKKS, MLXIP, MMD2, MME, MMP11, MMP15, MMP26, MMP27, MMP9, MMRN2, MNAT1, MND1, MOBP, MOG, MORF4L1, MORN1, MORN3, MOV10L1, MPPED2, MPZL1, MPZL3, MRGBP, MRGPRD, MRPL14, MRPL19, MRPL23, MRPL3, MRPL36, MRTFA, MS4A4A, MSGN1, MTA2, MTCL2, MTFR1, MTHFD1L, MTMR7, MTUS1, MTUS2, MUC5AC, MUC5B, MUCL3, MUL1, MX1, MXD1, MXRA8, MYADM, MYBPC2, MYCL, MYH10, MYL1, MYL3, MYL5, MYLK, MYLK2, MYO10, MYO16, MYO18A, MYO7A, MYO7B, MYOCD, MYOM2, MYT1L, N4BP3, NAA11, NAA30, NAB1, NABP2, NACA2, NAF1, NANOG, NANOGNB, NAP1L1, NATD1, NAV2, NBPF3, NCAN, NCBP3, NCOA5, NCOR2, NCR3LG1, NDRG1, NDUFA12, NDUFS6, NECTIN2, NEDD4, NEDD4L, NEFL, NEIL3, NEK6, NELFA, NELL1, NES, NETO1, NEURL1, NEURL4, NEUROD2, NEUROD4, NEUROD6, NEUROG3, NFASC, NFATC1, NFIA, NFIC, NFIX, NFKBIA, NFKBIZ, NGB, NGEF, NHLH2, NHLRC1, NHSL3, NID1, NIF3L1, NINL, NIPA1, NIPAL2, NKX6-1, NKX6-2, NKX6-3, NLRC5, NLRP14, NLRP2, NLRP3, NLRP6, NLRP7, NLRP9, NME5, NMRK2, NMUR1, NOD1, NODAL, NOL3, NOL4, NOL4L, NOM1, NOS1, NOTCH4, NOTO, NOVA1, NOVA2, NPFFR2, NPHP4, NPPB, NPR3, NPTX2, NPY, NPY1R, NR2E1, NRDE2, NREP, NRG1, NRG4, NRP2, NRXN2, NRXN3, NSUN6, NT5C1A, NTM, NTPCR, NTRK2, NUDT13, NUMB, NUP155, NXF1, NXN, NXPH1, NXPH2, NYAP1, NYAP2, OAF, OBSCN, OCA2, OCM2, ODAD3, OGFOD3, OLFML2B, OLIG3, OOSP2, OPALIN, OPCML, OR10A4, OR10H2, OR10W1, OR14A16, OR1E2, OR1S1, OR1S2, OR2B11, OR2D2, OR2G6, OR2T33, OR2T6, OR2Y1, OR4C12, OR4N5, OR51E1, OR52I2, OR5B12, OR5B3, OR5I1, OR8S1, OR9Q1, OR9Q2, ORMDL3, OSBPL5, OSBPL9, OTOG, OVOL1, OXGR1, P2RX1, P2RX3, PAK5, PALD1, PALM, PALMD, PANX2, PAPPA2, PAQR8, PARD3, PARK7, PARM1, PASK, PATJ, PAX1, PAX2, PAX3, PAX6, PAX7, PBX1, PBX2, PBX4, PCBP3, PCDH20, PCDH7, PCDH8, PCF11, PCGF3, PCNX2, PCSK2, PCSK5, PCSK6, PDCD1, PDCD7, PDE10A, PDE1C, PDE4A, PDE6B, PDE8A, PDGFRL, PDLIM5, PDXDC1, PDZD2, PDZRN4, PEAK1, PEBP4, PER3, PERP, PFDN4, PFKP, PFN2, PGAP6, PGBD2, PGD, PHACTR1, PHACTR2, PHACTR3, PHGDH, PHIP, PHRF1, PHYHD1, PI3, PICALM, PIEZO2, PIGH, PIGT, PIGV, PIK3R6, PIP4K2A, PITPNM3, PITX2, PKHD1L1, PKIB, PKP1, PKP3, PLA1A, PLA2G12A, PLA2G12B, PLA2G4E, PLA2G7, PLAAT1, PLAAT5, PLAC8, PLAGL1, PLB1, PLCB2, PLCB4, PLCG2, PLCH1, PLCXD3, PLEC, PLEKHA2, PLEKHB1, PLEKHG1, PLEKHG3, PLEKHG4B, PLEKHG5, PLEKHO1, PLK5, PLPP2, PLPP7, PLSCR2, PLXDC1, PLXNA2, PLXND1, PNN, PNPLA1, PNPLA5, PODN, POGK, POLD2, POLR2A, POM121L2, PON2, POPDC3, POU6F2, PPARA, PPARGC1B, PPFIBP2, PPID, PPIH, PPM1H, PPP1R10, PPP1R11, PPP1R18, PPP2CB, PPP2R2D, PPP2R5C, PPP3CA, PPP4R3A, PPT1, PRDM1, PRDM10, PRDM14, PRDM16, PRDM2, PRDX6, PRELID2, PRELP, PRKAG2, PRKAR1B, PRKCH, PRKCZ, PRKD2, PRKG1, PRKG2, PRMT2, PRMT8, PRMT9, PROCA1, PROK1, PROKR2, PRPSAP2, PRR14, PRR21, PRR5, PRRG4, PRRT1, PRSS16, PRSS23, PRTN3, PRX, PSAT1, PSMA1, PTCH1, PTF1A, PTGR3, PTHLH, PTN, PTP4A3, PTPN12, PTPRA, PTPRE, PTPRN2, PTPRR, PTPRS, PTPRU, PUM1, PXDN, QRFP, QSER1, QTGAL, QTMAN, RAB11FIP1, RAB11FIP5, RAB22A, RAB34, RAB3B, RAB3C, RAI1, RALYL, RAMP1, RANBP3L, RAP1GAP2, RAPGEF2, RAPGEF5, RASA3, RASAL1, RASD2, RASGEF1A, RASGRP1, RASGRP2, RASL10A, RASL12, RASSF2, RASSF5, RASSF6, RBCK1, RBFOX3, RBM20, RBM43, RBM47, RBM4B, RCAN2, RCC2, RDH13, REC114, RELB, RELN, REM2, RER1, RERE, RETN, RETNLB, RFC5, RFESD, RFLNA, RFT1, RGMA, RGS12, RGS20, RHAG, RHOD, RIIAD1, RIMBP2, RIMS1, RIN2, RIPK4, RIPOR2, RIT2, RND3, RNF114, RNF122, RNF146, RNF157, RNF170, RNF182, RNF208, RNF215, RNF216, RNF38, RNF39, RNH1, RNLS, ROBO1, ROBO2, ROBO3, ROR1, RP9, RPEL1, RPF1, RPH3AL, RPL3, RPL41, RPRD1A, RPS18, RPTOR, RRM1, RRP15, RSPO1, RSPO4, RSU1, RTL1, RTN1, RTTN, RUBCNL, RUFY1, RUFY3, RUNX1T1, RUNX3, RUSC2, RXRG, S100A16, S100A2, S100A4, SACK1B, SALL1, SALL3, SAMHD1, SANBR, SBF2, SBNO2, SCAMP2, SCAND3, SCART1, SCCPDH, SCD5, SCGB2B2, SCIN, SCN4A, SCN5A, SCN7A, SCNN1G, SCRIB, SCT, SCUBE2, SDC4, SDCBP2, SDK1, SEC14L1, SEL1L, SELENBP1, SELP, SEMA3B, SEMA5B, SEMA6D, SEMA7A, SENP5, SERINC2, SERPINB8, SERPINE1, SERPINE2, SERPINI1, SERTAD3, SETBP1, SETD1A, SEZ6L2, SF3B2, SFPQ, SFRP1, SFT2D2, SGCG, SGPP1, SGTA, SH2B2, SH3BGR, SH3BP2, SH3BP4, SH3BP5, SH3PXD2A, SH3RF2, SH3RF3, SH3TC1, SHANK2, SHC2, SHCBP1L, SHISA2, SHISAL1, SHISAL2A, SHOX2, SIAH2, SIAH3, SIGLEC10, SIGLEC12, SIGLEC8, SIM1, SIM2, SINHCAF, SIPA1, SIPA1L1, SIX4, SKA1, SKAP1, SKI, SKOR1, SLAMF9, SLC10A7, SLC12A6, SLC12A7, SLC12A8, SLC16A12, SLC16A3, SLC16A5, SLC17A7, SLC1A4, SLC1A6, SLC22A16, SLC24A4, SLC25A13, SLC25A31, SLC25A38, SLC25A42, SLC25A47, SLC26A11, SLC26A9, SLC29A2, SLC29A4, SLC30A8, SLC34A1, SLC35C1, SLC35D4, SLC35F2, SLC35F3, SLC35F4, SLC35G2, SLC38A10, SLC39A8, SLC41A3, SLC43A3, SLC44A4, SLC45A4, SLC46A3, SLC47A1, SLC4A10, SLC52A1, SLC5A7, SLC68A1, SLC6A1, SLC6A17, SLC6A18, SLC6A19, SLC6A2, SLC6A20, SLC6A3, SLC6A5, SLC6A7, SLC7A10, SLC7A2, SLC8A2, SLC8A3, SLC9A3, SLC9D1, SLCO3A1, SLCO5A1, SLFN11, SLFN12L, SLFN13, SLIT3, SLN, SLPI, SMAD6, SMAD7, SMARCD3, SMIM45, SMOC2, SMPD3, SMTNL2, SMYD5, SNAP47, SNAPC3, SNORC, SNRNP48, SNRPN, SNTG2, SNX8, SOD3, SORBS1, SORBS2, SORCS2, SORCS3, SOWAHB, SOWAHC, SOX1, SP140L, SP5, SP7, SP8, SPAG1, SPAG17, SPAG4, SPATA2L, SPATA4, SPATS2L, SPC25, SPECC1, SPEF1, SPG7, SPINK2, SPINT3, SPINT4, SPIRE2, SPMIP10, SPMIP8, SPO11, SPOCD1, SPON1, SPP1, SPRED1, SPRED2, SPRED3, SPTBN2, SPTBN4, SPTLC2, SRRM2, SRSF4, SRSF5, SRSF6, SSBP2, SSBP3, SSPN, SSR1, SSTR1, SSU72, SSUH2, ST18, ST6GAL2, ST8SIA4, STAB2, STAC, STAC2, STAP2, STAU1, STC1, STIL, STK10, STK3, STK31, STK32C, STK33, STMN2, STON2, STOX2, STPG1, STPG2, STX1A, STXBP6, SUCO, SULT2B1, SUSD4, SYBU, SYCP1, SYCP2, SYN3, SYNCRIP, SYNE1, SYNE2, SYNGR1, SYNGR2, SYNPO, SYPL1, SYT1, SYT16, SYT17, TAC1, TACC2, TACR3, TAF10, TAF3, TAF4, TAFA1, TAFA2, TAFA5, TAGLN, TAGLN2, TAGLN3, TAMALIN, TAPBP, TAS1R3, TBC1D1, TBC1D17, TBC1D20, TBC1D30, TBC1D5, TBCD, TBR1, TBX18, TBX20, TBX3, TBX5, TCEA2, TCERG1L, TCF23, TCF7, TCHH, TCIRG1, TDRD12, TDRP, TEC, TENM2, TENM4, TENT5A, TENT5B, TERT, TESMIN, TESPA1, TET3, TEX2, TEX30, TFAP2A, TFAP2B, TFAP2C, TFAP2D, TFF3, TG, TGM1, THBS1, THBS2, THRA, THSD7B, THUMPD2, TIGD3, TINCR, TLE2, TLL1, TLR5, TM4SF5, TM6SF1, TMC8, TMCC2, TMCO5A, TMEFF2, TMEM100, TMEM108, TMEM109, TMEM126A, TMEM131, TMEM132B, TMEM132C, TMEM132E, TMEM134, TMEM145, TMEM151A, TMEM184B, TMEM196, TMEM209, TMEM216, TMEM230, TMEM235, TMEM240, TMEM247, TMEM63A, TMEM63B, TMEM92, TMPRSS13, TMPRSS5, TMPRSS6, TNFAIP3, TNFRSF21, TNFRSF4, TNFSF11, TNFSF13B, TNK1, TNN, TNRC6C, TNS1, TNS3, TNXB, TOLLIP, TOMM34, TOP1MT, TOR1A, TOX2, TP53I11, TPBG, TPD52L1, TPO, TPPP, TPST1, TRA2A, TRADD, TRAF3, TRAPPC12, TRAPPC6B, TRAPPC9, TREM1, TREM2, TRERF1, TRHR, TRIL, TRIM10, TRIM15, TRIM2, TRIM21, TRIM26, TRIM27, TRIM40, TRIM47, TRIM54, TRIO, TRIP12, TRMU, TRNAU1AP, TRPM1, TRPM4, TRPM8, TRPS1, TRPV3, TRPV4, TRRAP, TSBP1, TSC2, TSHZ2, TSLIG3B, TSPAN12, TSPAN33, TSSC4, TTBK1, TTBK2, TTC3, TTC34, TTC39A, TTC9B, TTLL4, TUBB6, TULP3, TUSC3, TWIST1, TXNRD1, UBASH3B, UBB, UBE2D2, UBE2D3, UBE2E1, UBE2E3, UBE2U, UBE3A, UBTF, UBXN11, UCP1, UGT3A2, ULBP3, UMOD, UNC13D, UNCX, UQCC2, USF2, USP22, USP44, UTP3, UTRN, UTS2, VAC14, VAMP1, VAMP8, VARS2, VAV1, VAV2, VAX2, VDAC3, VENTX, VIP, VIPR2, VPS52, VSNL1, VSTM1, VSTM2A, VSTM5, VWC2, WBP1L, WDFY3, WDR20, WDR27, WEE1, WFDC5, WLS, WNK2, WNK4, WNT2, WNT5A, WRAP73, WSCD1, XKR4, XKR6, XRN2, XYLT1, YBX1, YIF1A, YPEL5, YRDC, YWHAB, YWHAG, YWHAQ, ZBBX, ZBTB22, ZC3H13, ZC3H3, ZCCHC14, ZDHHC1, ZDHHC14, ZDHHC18, ZDHHC19, ZDHHC5, ZDHHC7, ZFAND1, ZFAND6, ZFP2, ZFP41, ZFP42, ZFP57, ZFP64, ZFP90, ZFPM1, ZFR2, ZFYVE1, ZFYVE28, ZMAT4, ZMIZ1, ZMYM1, ZNF106, ZNF133, ZNF169, ZNF217, ZNF236, ZNF24, ZNF251, ZNF263, ZNF273, ZNF276, ZNF280B, ZNF354A, ZNF354C, ZNF391, ZNF407, ZNF438, ZNF44, ZNF442, ZNF469, ZNF483, ZNF493, ZNF507, ZNF516, ZNF518B, ZNF521, ZNF532, ZNF536, ZNF620, ZNF639, ZNF682, ZNF7, ZNF706, ZNF716, ZNF735, ZNF76, ZNF771, ZNF800, ZNF804A, ZNF90, ZNF92, ZPBP, ZSCAN1, ZSCAN12, ZSCAN23, ZSWIM2, ZSWIM5, ZYG11B
Column: 41467_2022_31488_MOESM8_ESM.xlsx-BCH_Cutaneous_adjust2_model-Gene
Caption: Data 3; 3—Adjusted Model 2, adjusted for sex + age at diagnosis (Supplementary Data **4**)  Supplementary Data 4

Genes (1233): A4GALT, ABCA3, ABCA4, ABCB5, ABI3BP, ABLIM2, ABR, ABRA, ABTB3, ACOX2, ACTA1, ACVR1B, ACY3, ACYP2, ADA2, ADAM2, ADAMTS1, ADAMTS16, ADAMTS19, ADAMTSL2, ADAMTSL5, ADARB2, ADGRA2, ADGRD1, ADGRL2, ADGRV1, ADRA2C, ADSS2, AFG3L2, AFP, AGAP3, AGTR1, AHRR, AJAP1, AK8, AKIRIN1, AKT3, ALB, ALCAM, ALDH3A1, ALOX12B, AMZ1, ANK1, ANKFN1, ANKRD65, ANKRD66, ANO5, ANO9, ANPEP, ANXA3, ANXA6, AP2A2, APBB1IP, APC2, APOBEC1, APOF, ARF6, ARHGAP20, ARHGAP22, ARHGAP45, ARHGDIA, ARHGEF10, ARHGEF4, ARID3B, ARK2N, ARL1, ARL10, ARL6, ARMC9, ARMH4, ARPP21, ARRDC1, ASIC2, ASIC4, ASNS, ASTN1, ASXL1, ATAD3B, ATCAY, ATF6B, ATP10A, ATP11A, ATP13A4, ATP2B4, ATP4A, ATP4B, ATP5F1A, ATP5F1E, ATP5IF1, ATP9A, ATXN7L2, B3GNT4, B3GNT9, BAHCC1, BAHD1, BAIAP2, BAMBI, BANK1, BARX2, BATF, BCAT2, BCL2A1, BCL2L11, BCR, BEST3, BFSP2, BMAL1, BMF, BMP3, BMP7, BMP8A, BOC, BOLL, BPNT1, BRD9, BRINP2, BRSK2, BTBD19, BTBD8, BTC, BTNL2, C10orf71, C10orf90, C11orf97, C12orf75, C16orf78, C2orf72, C3, C3orf18, C3orf62, C6orf132, CA3, CA8, CABP2, CACHD1, CACNA1D, CACNA2D1, CACNA2D3, CACNB2, CACNG3, CACNG6, CACNG8, CADM3, CALCR, CALD1, CAMK1G, CAPN13, CARD14, CARMIL2, CARTPT, CASR, CASS4, CAST, CBX4, CBX5, CBX8, CCDC107, CCDC127, CCDC17, CCDC57, CCDC62, CCDC68, CCDC88C, CCL11, CCNO, CCNP, CD177, CD1B, CD1C, CD1E, CD200, CD300LG, CD33, CD34, CD38, CD5L, CD6, CD80, CD8A, CDCA7L, CDH1, CDH11, CDH20, CDH3, CDKN1B, CDS1, CEACAM20, CEND1, CENPE, CENPU, CENPV, CEP72, CEP78, CERS2, CFAP299, CFAP46, CFAP92, CFLAR, CGNL1, CGREF1, CHD8, CHIT1, CHRM1, CHRM3, CHRNB2, CHRNB4, CILP2, CIMAP2, CIMIP1, CIT, CITED2, CLDN22, CLDN5, CLEC4E, CLGN, CLIC5, CLIC6, CLPSL1, CLU, CLUH, CMIP, CMYA5, CNDP1, CNTN2, COCH, COL11A2, COL12A1, COL13A1, COL18A1, COL22A1, COL27A1, COL4A2, COL5A1, COL6A2, COL6A5, COL7A1, COLEC11, COMP, COX20, CPA6, CPE, CPN1, CPNE7, CPXM2, CR1, CR1L, CRABP2, CRACR2A, CREBZF, CRK, CRYBA4, CRYBB2, CSF2RB, CSF3R, CSMD1, CSPG4, CSPG5, CSTPP1, CTAGE1, CTBP2, CTNND2, CTR9, CTSZ, CXCL3, CXCR2, CXXC5, CYB561, CYB561D1, CYP1A1, CYP2A13, CYP3A4, CYP7B1, CYTH1, CYTL1, DAAM2, DACH1, DAXX, DCAF5, DCTN1, DCTN2, DDAH1, DDC, DDR1, DDX27, DDX60, DEFA4, DENND2B, DGKD, DIDO1, DIP2C, DLC1, DLG2, DLGAP2, DLGAP3, DLL3, DLX4, DMPK, DNAH10, DNAH11, DNAH12, DNAH2, DNAH5, DNAH6, DNAJC17, DNAJC6, DNAL1, DNALI1, DNHD1, DNMT3B, DPP6, DPRX, DRC1, DRD4, DSCAM, DSCAML1, DSG3, DTD1, E2F7, EBF3, ECHDC1, ECSCR, EGR1, EIF2AK4, EIF4A2, ELAPOR2, ELAVL1, ELF2, ELF5, ELMO1, ELN, EMID1, EN2, ENPEP, ENTPD8, EPB41, EPHA10, EPHA3, EPO, EPSTI1, EREG, ERICH3, ERMN, ESM1, ESR1, ESRRB, ESRRG, ETS2, EVX2, EXOC3, EXPH5, F10, F3, FAAP20, FAM107A, FAM107B, FAM111A, FAM111B, FAM135B, FAM13C, FAM149A, FAM180A, FAM193A, FAM20C, FAM221A, FAM241B, FANCA, FAT1, FBXL7, FBXO33, FBXO47, FCGR2B, FERMT1, FERMT2, FES, FFAR4, FGD3, FGF23, FGFBP3, FIGLA, FIGNL2, FIP1L1, FKBPL, FLT4, FMOD, FNIP2, FOXD2, FREM2, FRK, FRMD4A, FRMD4B, FSD1, FSHR, FUCA1, FUT9, FZD3, GABRA1, GABRA6, GABRG1, GAD1, GAD2, GAK, GALNT9, GAP43, GAS7, GATA4, GCLC, GCSAML, GDAP1L1, GDF6, GET1, GFAP, GFI1, GFRA3, GIPR, GJC1, GK2, GLI3, GLRX3, GLYATL2, GNAI3, GNAS, GNG11, GOLM2, GOLT1A, GPBAR1, GPC1, GPR149, GPR39, GPX5, GPX6, GRAMD1B, GRHL1, GRIN2A, GRM3, GRM6, GRM7, GRM8, GRPEL1, GSC2, GSDMD, GSE1, GSTA4, GTF3C1, GUCY1A2, GUCY1B1, H1-3, H2AC4, H2AC7, H2AJ, H2BC3, H3C11, H3C2, H4C13, H4C4, HADH, HAO1, HAPLN1, HAS3, HBB, HCAR1, HDAC4, HELT, HERC3, HERC5, HERC6, HES5, HGF, HIC1, HLA-DQA2, HLA-DQB1, HLA-DQB2, HLX, HMGB2, HMGCLL1, HMX2, HMX3, HNRNPD, HOOK1, HOXB7, HOXD13, HPF1, HPSE2, HRH2, HS3ST1, HSD17B12, HSP90AB1, HSPA12A, HSPG2, HYAL1, ICE1, IER3, IER5, IFNLR1, IGDCC3, IGFBP3, IGFBP5, IKZF1, IKZF3, IL17REL, IL23A, INAFM2, ING2, INPP4B, INPP5A, INSR, INTS1, IP6K2, IQCE, IQCF3, IQSEC3, IRAK2, IRX4, ISL1, ISM1, ISM2, ITGA4, ITGB7, ITPR2, ITPRIPL1, IVD, IZUMO1, JADE2, JAKMIP3, JARID2, JPH3, JPH4, KAZALD1, KCNA5, KCND3, KCNG1, KCNG4, KCNH6, KCNH8, KCNIP1, KCNJ14, KCNK10, KCNMA1, KCNQ1, KCNQ2, KCNQ4, KCTD16, KDM3A, KHDC1, KIAA0513, KIAA1217, KIF13B, KIF17, KIF19, KIF25, KIF26A, KL, KLF16, KLHDC9, KLHL8, KLK10, KLK13, KLK4, KMT5B, L3MBTL1, LANCL1, LCE1A, LCE1B, LCE6A, LDHD, LDLRAD4, LELP1, LEMD1, LGR6, LHPP, LHX9, LIN28A, LIN54, LIPG, LMAN2, LMNTD1, LMO4, LMX1A, LONRF2, LOXHD1, LPCAT1, LRAT, LRFN1, LRFN2, LRP1B, LRP2, LRP4, LRRC14B, LRRC3, LRRC4B, LRRC4C, LRRC71, LRRC8E, LSMEM1, LTB, LTBP1, LTBP2, LTO1, LY6G5C, LYNX1, LYPD5, LZTS1, MACROD1, MAD1L1, MAFK, MANSC1, MAP1B, MAP1LC3B2, MAP3K5, MAP4K4, MAPK11, MAPK3, MAST2, MAST4, MBD3L1, MBP, MCF2L, MECOM, MED10, MEGF6, MEIOC, MESP2, METTL24, MFAP2, MFN1, MGA, MGAT1, MGMT, MGST2, MICB, MIDEAS, MKKS, MKRN3, MMP11, MMP9, MORF4L1, MORN1, MORN3, MOV10L1, MPZL3, MRGBP, MRPL14, MRPL19, MRPL23, MRPL36, MTFR1, MTHFD1L, MTMR7, MTUS1, MTUS2, MUC5B, MUCL3, MXRA8, MYBPC2, MYF6, MYH10, MYH3, MYL3, MYL5, MYO10, MYO18A, MYO7A, MYT1L, N4BP3, NAA11, NAF1, NANOG, NAV2, NDUFS4, NDUFS6, NELL1, NES, NEURL4, NEUROD6, NFATC1, NFIA, NFIC, NFIX, NFKBIA, NFKBIZ, NGB, NGEF, NHLRC1, NHSL3, NID1, NINL, NIPAL2, NKX2-3, NKX6-2, NKX6-3, NLRP14, NLRP7, NLRP9, NME5, NMUR1, NOL3, NOL4, NOL4L, NOM1, NOTCH4, NOTO, NPAS3, NPFFR2, NPHP4, NPTX1, NPTX2, NPTXR, NPY1R, NR2E1, NRDE2, NREP, NRG1, NRG4, NRP2, NRXN2, NT5C1A, NTM, NUDT13, NUMB, NUP155, NXF1, NXN, NXPH1, NXPH2, OAF, OBSCN, OCA2, OCM2, ODAD3, OGFOD3, OLFML2B, OLIG3, OPALIN, OPCML, OPRM1, OR10A4, OR10K2, OR1S1, OR1S2, OR2B11, OR2D2, OR2G6, OR4C12, OR4N5, OR51E1, OR5B3, OR9Q1, OR9Q2, OSBPL9, OTOG, OVOL1, P2RX3, P2RY2, PAPPA2, PARK7, PARM1, PASK, PATJ, PAX1, PAX2, PAX3, PAX6, PAX7, PBX1, PBX4, PCDH20, PCDH8, PCGF3, PCNX2, PCP4L1, PCSK5, PCSK6, PDCD7, PDE10A, PDGFD, PDZD2, PEAK1, PER3, PERP, PFDN4, PGBD2, PHACTR1, PHACTR2, PHGDH, PIGH, PIGV, PITX2, PKHD1L1, PKP1, PKP3, PLA2G12A, PLA2G12B, PLA2G4E, PLA2G7, PLAAT1, PLAC8, PLAGL1, PLCB2, PLCB4, PLEKHB1, PLEKHG4B, PLEKHG5, PLEKHO1, PLK5, PLSCR1, PLXNA2, PLXND1, PNN, PODN, PODXL2, POLD2, PON2, POU4F2, POU6F2, PPARGC1B, PPID, PPM1M, PPP1R11, PPP1R18, PPP2R2D, PPP3CA, PPP4R3A, PRDM1, PRDM14, PRDM16, PRDM2, PRDM8, PRDX6, PRICKLE2, PRKAG2, PRKAR1B, PRKCZ, PRKD2, PRKG2, PRMT2, PRRG4, PRRX1, PSAT1, PSMA1, PTF1A, PTGDR, PTGR3, PTHLH, PTN, PTP4A3, PTPN12, PTPRA, PTPRE, PTPRN2, PTPRR, PTPRS, PTPRU, PUM1, QSER1, QTMAN, RAI14, RALYL, RAPGEF2, RAPGEF5, RAPSN, RASA3, RASGRP1, RASGRP2, RBCK1, RBM20, RCC2, REC114, RER1, RETNLB, RFLNA, RGMA, RGS12, RGS4, RHAG, RHOD, RIIAD1, RIMBP2, RIMS1, RIN2, RND3, RNF157, RNF208, RNF216, RNF39, RNH1, ROBO1, ROBO3, RPL24, RPL3, RPL41, RPS18, RPTOR, RSPO1, RSU1, RTL1, RTTN, RUBCNL, RUFY1, RUNX1T1, RUNX3, RXRG, S100A16, S100A4, S100Z, SACK1B, SALL1, SAMHD1, SBF2, SBNO2, SCAMP2, SCART1, SCCPDH, SCD5, SCIN, SCNN1G, SCRIB, SCT, SDK1, SEC14L1, SEC23B, SELP, SEMA5A, SEMA5B, SEMA6D, SENP5, SERPINE1, SFMBT2, SFPQ, SGPP1, SH2B2, SH3PXD2A, SH3RF2, SHANK2, SHISA2, SHISAL2A, SHROOM3, SIDT2, SIGLEC10, SIGLEC12, SIGLEC8, SIM1, SIPA1L1, SKAP1, SKI, SLAMF9, SLC10A7, SLC12A8, SLC16A12, SLC17A9, SLC1A4, SLC1A6, SLC22A16, SLC24A4, SLC26A9, SLC29A2, SLC35C1, SLC35D4, SLC35F2, SLC35F3, SLC35G2, SLC38A10, SLC39A8, SLC43A3, SLC44A4, SLC45A4, SLC46A3, SLC52A1, SLC5A11, SLC5A7, SLC68A1, SLC6A18, SLC6A19, SLC6A2, SLC6A20, SLC6A3, SLC6A5, SLC6A7, SLC7A10, SLC7A2, SLC8A1, SLC8A2, SLC9A3, SLC9B1, SLC9D1, SLFN11, SLFN12L, SLFN13, SLIT3, SLN, SMAD6, SMAD7, SMCP, SMIM3, SMIM45, SMOC2, SNAP47, SNORC, SNTG2, SNX8, SORBS2, SORCS2, SP140L, SP5, SP8, SPAG17, SPATA2L, SPATA4, SPEF1, SPG7, SPINK2, SPINT3, SPINT4, SPMAP1, SPO11, SPOCK3, SPP1, SPRED1, SPRED3, SREBF1, SRSF5, SRSF6, SSPN, SST, SSTR3, SSUH2, ST18, ST6GAL2, ST8SIA4, STAB2, STAC2, STAP2, STC1, STEAP3, STK10, STK3, STK31, STK32C, STK33, STON2, STOX2, STPG1, STPG2, SV2A, SYCP1, SYNE2, SYNGR2, SYNPO2L, SYPL1, SYT1, SYT16, SYT9, TAC1, TACR3, TAF3, TAF4, TAFA2, TAGLN2, TAGLN3, TAPBP, TBC1D1, TBC1D20, TBC1D5, TBR1, TBX15, TBX18, TBX20, TBX3, TBX5, TCEA2, TCERG1L, TCF23, TCHH, TDRD12, TEC, TENM2, TENT5B, TERT, TESPA1, TEX2, TEX30, TFAP2D, TFF3, TG, TGM1, THBS1, THBS2, THSD7B, THUMPD2, TINCR, TLE2, TLR5, TM4SF5, TM6SF1, TMC8, TMCO5A, TMEFF2, TMEM109, TMEM132B, TMEM145, TMEM196, TMEM200B, TMEM235, TMEM240, TMEM247, TMEM61, TMEM63A, TMIE, TMPRSS6, TNFAIP8, TNFRSF4, TNFSF13B, TNK1, TNS1, TNS3, TNXB, TOX2, TP53I11, TPD52L1, TPO, TPPP, TPST1, TRA2A, TRAF3, TRAM1L1, TRAPPC6B, TRAPPC9, TREM1, TRERF1, TRHR, TRIL, TRIM10, TRIM15, TRIM2, TRIM26, TRIM40, TRIM47, TRIM54, TRIO, TRPM1, TRPM4, TRPM8, TRPS1, TRPV4, TSC2, TSHZ2, TSPAN12, TSPAN33, TTBK1, TTBK2, TUBB1, TUBB6, TUSC3, TWIST1, TXLNA, UBASH3B, UBB, UBE2D2, UBE2D3, UBE2E1, UBE2E3, UBE3A, UBXN11, UCP1, UGT3A2, ULBP3, USF1, USP22, USP44, UTP3, VAC14, VAMP8, VARS2, VAV1, VAV2, VAX2, VENTX, VIP, VIPR2, VPS52, VSTM1, VSTM2A, VSTM5, VWA7, WBP1L, WDFY3, WDR27, WDR49, WDR76, WFDC5, WNK2, WNK4, WNT5A, WRAP73, XKR6, XRN2, YIF1A, YWHAB, ZC3H3, ZC3H6, ZCCHC14, ZDBF2, ZDHHC14, ZDHHC5, ZDHHC7, ZFP2, ZFP57, ZFP64, ZFYVE28, ZMAT4, ZMYM1, ZNF106, ZNF133, ZNF169, ZNF217, ZNF24, ZNF251, ZNF273, ZNF280B, ZNF354C, ZNF44, ZNF483, ZNF507, ZNF516, ZNF518B, ZNF532, ZNF620, ZNF639, ZNF682, ZNF7, ZNF732, ZNF90, ZSCAN12, ZSCAN23, ZSWIM2
Column: 41467_2022_31488_MOESM6_ESM.xlsx-BCH_Cutaneous_crude_model-Gene
Caption: higher melanoma-specific survival relative to non UV-mutant patients in both BCH and TCGA (Fig. **2**)  Supplementary Data 2

Paper: PMC9287446 (part 1 of 3)
